Paper: PMC5589185
Source: Rummagene, which extracts columns of genes from supplementary tables. Genes are given as human symbols even where the study used another organism, and not in the table's order.

Column: v1.xml-Table_2-Cytokines_pg_mL
Genes (5): CCL2 IL10 IL17A IL6 VEGFA
